Paper: PMC9299519
Gene lists read by software from the paper's tables and supplementary files (Rummagene). Names were converted to human gene symbols, whatever the organism studied; row order is not kept.

Column: mmc1.docx-1-Case_number; mmc1.docx-3-Unnamed_0
Caption: Multimedia component 1
Genes (6): C5, C6, C3, C7, C4A, C2
